Paper: PMC11506034
Source: Rummagene, which extracts columns of genes from supplementary tables. Genes are given as human symbols even where the study used another organism, and not in the table's order.

Column: cells-13-01706.nxml-Table_1-Gene
Genes (6): AIPL1, RPGR, RP2, CRX, CRB1, PRPF31
